Paper: PMC7611463 (part 6 of 7)
Gene lists read by software from the paper's tables and supplementary files (Rummagene). Names were converted to human gene symbols, whatever the organism studied; row order is not kept.

Column: EMS127617-supplement-supplementary_table_1.xlsx-64_cell_types_signatures_txt-Unnamed_120
Caption: T-cells, and T-cell subpopulations with intermediate functional states as well as T regulatory Cells (**supplementary table 1**)
Genes (46): ACSL6, AHDC1, ARL4C, BTN3A3, CABP5, CNIH4, DDA1, DDX4, EID1, EIF3M, FAM120A, FARP2, FBXL5, GATAD2A, GNLY, GPR173, MPIG6B, NXPH3, OSTM1, PDE11A, PHOX2B, PNMA3, RAB33A, RABGEF1, RACGAP1, RNF11, RNPEPL1, ROBO4, RTRAF, SEC61G, SELENBP1, SIN3B, SLC12A8, SLC22A7, SLC2A2, SLC49A3, SNW1, SPATS2, SULT2A1, SVEP1, TDO2, TREX1, TTR, UBE2Q1, UFC1, ZC3H14

Column: EMS127617-supplement-supplementary_table_1.xlsx-64_cell_types_signatures_txt-Unnamed_121
Caption: T-cells, and T-cell subpopulations with intermediate functional states as well as T regulatory Cells (**supplementary table 1**)
Genes (47): AMBRA1, ANO2, ANP32B, CLEC1A, CREB3L1, CUTA, DCTPP1, DNAJC13, EIF3K, F11R, FAIM2, FBXO38, G6PC3, GADD45G, MIS12, MRPL20, MSLN, MYL9, NPTN, NRXN3, OTULINL, PODNL1, PTPN18, RAX, RNF167, SAC3D1, SAR1A, SCRG1, SEZ6L, SLC25A32, SLC25A38, SLC43A3, SLC6A1, SMC2, TAT, TBX21, TFEC, TM4SF4, TM4SF5, TMED9, TMEM59L, TNFRSF13B, UGT2B4, ULK4, USP36, WASL, XYLB

Column: EMS127617-supplement-supplementary_table_1.xlsx-64_cell_types_signatures_txt-Unnamed_122
Caption: T-cells, and T-cell subpopulations with intermediate functional states as well as T regulatory Cells (**supplementary table 1**)
Genes (47): ATP6V0A4, B3GALT5, C6orf62, CCDC121, CIZ1, COL5A3, CXCR6, CYSLTR2, DEF8, ELAC2, ERGIC3, FNDC3A, GMIP, GPR171, HDHD5, HTR3B, IMP3, IMPACT, KLK14, LRRN3, LRTM1, LYPD1, MAGT1, MAP7D1, MRPS16, NAMPT, NR1H4, NRXN1, POLA2, QRSL1, RAB21, RIPOR1, SERPINA7, SIGLEC9, SLC10A1, SLC38A3, SMPX, SND1, SPON2, TBC1D16, TBL3, TCEAL4, TOR1AIP1, TSSK2, TTR, UGT2B15, WASHC4

Column: EMS127617-supplement-supplementary_table_1.xlsx-64_cell_types_signatures_txt-Unnamed_123
Caption: T-cells, and T-cell subpopulations with intermediate functional states as well as T regulatory Cells (**supplementary table 1**)
Genes (45): AKAP7, CDON, CDV3, CLEC1A, COQ2, DENND1A, DERA, DIPK2B, DLC1, EXOC2, FHL5, FNBP1L, GMEB1, GPRC5D, HSPB7, IRF2BP1, KDM6B, LMOD1, MRPS28, MRPS33, NEUROD4, PLXNC1, POSTN, PPIL2, RASIP1, RIC8A, RIOK2, SLC17A4, SLC22A1, SLC24A2, SLC27A5, SUN1, SVEP1, TBC1D9B, TBX21, TFR2, TNFRSF12A, UBA5, UGT2B4, USP39, USP48, VIL1, WDR73, ZBTB32, ZNF639

Column: EMS127617-supplement-supplementary_table_1.xlsx-64_cell_types_signatures_txt-Unnamed_124
Caption: T-cells, and T-cell subpopulations with intermediate functional states as well as T regulatory Cells (**supplementary table 1**)
Genes (47): ABRAXAS2, ADM2, BFAR, CDKN2AIP, DAZAP1, ENOX1, ERC1, GABBR2, GEMIN7, GIT1, GLT8D1, GORASP2, GPKOW, HMG20B, IFT56, KLHDC4, LIPT1, MYL9, NES, NR1I3, NUSAP1, OSBPL9, PCTP, PI15, PLK4, PTGES3, RDH11, RIN2, SAMSN1, SIK3, SLC17A2, SLC27A2, SLC30A10, SLC61A1, SMAP1, SOSTDC1, SPINK1, SPTBN5, THPO, TMEM184B, TMEM39B, TUBG2, UGT2B15, VENTX, VTN, WSB2, ZDHHC24

Column: EMS127617-supplement-supplementary_table_1.xlsx-64_cell_types_signatures_txt-Unnamed_125
Caption: T-cells, and T-cell subpopulations with intermediate functional states as well as T regulatory Cells (**supplementary table 1**)
Genes (46): ACOX2, AGPAT5, AMBRA1, ANAPC13, BIN3, CCNP, CHST8, CLPX, DNAI1, DNM3, GLIPR1, GMPR2, GP6, GPRASP1, GPSM3, HAAO, HDHD5, HEYL, IFITM2, IFT46, LAP3, LRRC59, MAST2, MED13L, MGRN1, MMRN2, MRPL15, MS4A6A, NR2E3, POP4, PRMT7, SLC17A7, SLC25A32, SLCO1B1, SPP1, TESK2, TMED9, TMPRSS2, TTC22, UCHL5, VIL1, VPS4A, ZCCHC4, ZMYND10, ZNF358, ZNF549

Column: EMS127617-supplement-supplementary_table_1.xlsx-64_cell_types_signatures_txt-Unnamed_126
Caption: T-cells, and T-cell subpopulations with intermediate functional states as well as T regulatory Cells (**supplementary table 1**)
Genes (46): ADAMTS12, AKR1D1, AP1AR, ARMC7, ARPP19, CCDC33, CHMP4A, CIAO2B, CLEC1B, CNIH4, CRTAM, EML3, EXOC2, FAM124B, FAM174C, FOXB1, GPNMB, JAKMIP2, KLHDC4, KLHL11, KMO, LARP7, MTMR14, NFU1, NKIRAS2, NPLOC4, PADI2, PAPOLA, PCDH12, PCDH17, PGLYRP4, POSTN, SAMSN1, SEC11A, SHC2, SLC22A7, SLC45A2, SNX13, SRPRB, SSX3, TBL2, TDRD7, TIPRL, TSLIG3A, TTPA, VTN

Column: EMS127617-supplement-supplementary_table_1.xlsx-64_cell_types_signatures_txt-Unnamed_127
Caption: T-cells, and T-cell subpopulations with intermediate functional states as well as T regulatory Cells (**supplementary table 1**)
Genes (45): ABCA6, ACAP2, ACOX2, ALKBH4, CACNG3, CCDC69, CEND1, CISD1, COMMD9, COQ3, DBF4, DPY19L4, EDA2R, EDC3, ELMO1, FILIP1L, GADD45G, GORASP2, GPR171, IFI44, IFT25, LEF1, MRPS22, NDOR1, NDUFAF4, NOP10, NSD1, PANK4, PCID2, PHLDB1, PIAS4, PLA2G4C, SIX2, SNX5, SUB1, SULT2A1, SYNPO2L, TM2D1, TRABD, UBIAD1, UGT2B4, UTP20, VN1R1, ZNF668, ZNF821

Column: EMS127617-supplement-supplementary_table_1.xlsx-64_cell_types_signatures_txt-Unnamed_128
Caption: T-cells, and T-cell subpopulations with intermediate functional states as well as T regulatory Cells (**supplementary table 1**)
Genes (44): ANGPTL3, ANKRD10, ANKRD40, CCDC90B, CIAO2B, CISD1, CNGB3, CNNM2, DBF4, DDO, DNPEP, F11R, GANAB, GIMAP4, GRPEL1, HERC5, HRH4, HSD17B6, IQGAP2, KLHL9, MCTS1, MYCT1, MYOF, NDOR1, NOL6, PADI4, PANK2, PLA2G4C, PLK2, RIC8A, SCG3, SERP1, SLC38A3, SNAP91, STIP1, STRN4, SYNPO, TACC3, TAOK3, TAT, TBX21, UNC45A, WBP11, ZBP1

Column: EMS127617-supplement-supplementary_table_1.xlsx-64_cell_types_signatures_txt-Unnamed_129
Caption: T-cells, and T-cell subpopulations with intermediate functional states as well as T regulatory Cells (**supplementary table 1**)
Genes (44): ACOT9, ANO2, APOL1, ARHGEF16, ASCC1, BIN2, C11orf58, CD244, CDKN2AIP, DDX25, DPP8, GFOD2, GNMT, HSD17B6, IFI44L, IFT25, KIF2C, MMP24, MRPS16, MYL11, MYL12B, NID2, NKRF, NOL6, PCDHGB5, PILRA, PLA1A, PVRIG, REEP4, RIC8A, RPP38, RUFY1, SAP18, SCFD1, SDS, SERPINA7, SKAP1, SLC5A7, SLCO1B3, STMN4, STX12, TBL2, ZNF407, ZNF415

Column: EMS127617-supplement-supplementary_table_1.xlsx-64_cell_types_signatures_txt-Unnamed_130
Caption: T-cells, and T-cell subpopulations with intermediate functional states as well as T regulatory Cells (**supplementary table 1**)
Genes (44): AHNAK, ARMC1, BEX1, C2orf42, CHP2, CLEC4A, CNTN6, CORO2B, DBR1, EMCN, EPN1, FCN3, GLMN, HNRNPA0, IL17RA, IQCC, LRRC42, MLH3, MRPL17, NCKIPSD, NFASC, NPC1L1, NUP62, PCNP, POFUT2, RBPMS, RNF126, RNF25, SKAP1, SLC27A3, SLC27A5, SLCO5A1, SNX10, SPCS1, SRPRB, TDO2, TNIP2, TRPV2, TSBP1, UBXN1, ULBP1, URM1, VNN1, ZNF787

Column: EMS127617-supplement-supplementary_table_1.xlsx-64_cell_types_signatures_txt-Unnamed_131
Caption: T-cells, and T-cell subpopulations with intermediate functional states as well as T regulatory Cells (**supplementary table 1**)
Genes (43): BCL2L13, BTBD7, C21orf91, CD300A, CEP55, CIT, COPS5, DKKL1, EBF2, ECPAS, FRMD8, FRS3, GMIP, GRWD1, HAUS3, HPGDS, HSD17B6, HSPB6, METTL9, MS4A5, MYG1, NAT8, NME7, OSGIN1, PCDHB11, PGLS, PLAAT3, PVRIG, SAP30BP, SEC61A1, SLC27A2, SOX18, SPATS2, SULF1, TFPI, THAP11, THAP4, TRMU, TUBB1, UIMC1, USP47, VNN1, ZFC3H1

Column: EMS127617-supplement-supplementary_table_1.xlsx-64_cell_types_signatures_txt-Unnamed_132
Caption: T-cells, and T-cell subpopulations with intermediate functional states as well as T regulatory Cells (**supplementary table 1**)
Genes (43): A1CF, ACBD3, ASB8, ASXL2, ATP5MG, CMPK1, CPSF6, DIPK2B, EDA2R, ELP3, EXOC2, FAM32A, FBXL4, FYCO1, HSPB7, KCNK5, LZTS1, MKRN2, MRPS16, MTG1, MXRA5, MYL11, NAT8, NID2, PAPSS2, PLEKHA5, QPRT, ROBO4, SMR3B, SPATA7, SPOCK3, TACO1, TFR2, TLR7, TNIP2, TPX2, UCHL5, USP48, VPREB3, YTHDF3, ZDHHC6, ZNF253, ZNF747

Column: EMS127617-supplement-supplementary_table_1.xlsx-64_cell_types_signatures_txt-Unnamed_133
Caption: T-cells, and T-cell subpopulations with intermediate functional states as well as T regulatory Cells (**supplementary table 1**)
Genes (44): ABCB11, ALG5, C7orf25, CDC73, CLEC1A, DENND3, EID1, EPCIP, FBXL5, FCRL2, FHIP2B, FTSJ3, HAAO, HAUS3, IFT52, INVS, IRAK3, KLHL11, LILRA5, LTB4R2, MLXIPL, MMRN2, MOXD1, MRPL11, MTDH, NDUFB11, NR1I3, NUP42, NXF3, PAPSS2, PIAS4, PTCRA, SIGLEC7, SMARCAL1, ST8SIA3, STMN2, TAB2, TLR8, TM4SF4, TOR1AIP2, TUBA8, UEVLD, XAF1, ZPBP

Column: EMS127617-supplement-supplementary_table_1.xlsx-64_cell_types_signatures_txt-Unnamed_134
Caption: T-cells, and T-cell subpopulations with intermediate functional states as well as T regulatory Cells (**supplementary table 1**)
Genes (43): BCL2L13, BFAR, BNC2, CIAO2B, CLEC4E, CREG1, CYTH4, DEF8, FAM124B, FBXO31, FYCO1, GMPPA, HJURP, IMP3, IMP4, INTS15, KCNK12, KERA, KIF3A, METTL9, MRPS11, MRPS34, NCDN, NLGN1, NR1H4, NR1I3, OTUD7B, P2RY13, PAPOLB, PCOLCE2, PDCD10, PIGP, PLXND1, RIC3, RNF186, SAMD14, SERPINA10, SHC2, TTR, TUBG2, TXLNA, UBQLN3, ZNF710

Column: EMS127617-supplement-supplementary_table_1.xlsx-64_cell_types_signatures_txt-Unnamed_135
Caption: T-cells, and T-cell subpopulations with intermediate functional states as well as T regulatory Cells (**supplementary table 1**)
Genes (42): ABCA8, ALG8, CBX3, CCDC69, CHST12, DDX50, EDC3, FAM120A, GIMAP4, GMPR2, GPRC5B, GREM1, IFT25, INSL6, INTS11, KANK3, L1TD1, MBTPS2, METTL5, MUS81, NR1H4, PDZRN3, PRDM8, PROZ, PTPN18, RASL12, RIOX1, RNASEH1, RPGRIP1, SAMD9, SEC61A1, SIGLEC9, SIX5, SPATS2, STIMATE, SULF1, TCTN2, TMEM59L, TREM1, UGT2B4, UPB1, ZNF529

Column: EMS127617-supplement-supplementary_table_1.xlsx-64_cell_types_signatures_txt-Unnamed_136
Caption: T-cells, and T-cell subpopulations with intermediate functional states as well as T regulatory Cells (**supplementary table 1**)
Genes (40): ABCA8, ANGPTL3, ANKRD1, ATP10B, BEST2, CBLL1, CDKN2AIP, CUEDC2, CYP4F8, DPY19L4, EXD2, GNG13, HAO1, HERC6, IL26, MGAT4A, MYCT1, NUP210, PCDH12, PTBP2, RAX, RIN2, RNF167, SIGLEC9, SLCO1B1, SLURP1, SNED1, TBC1D17, TM4SF5, TNPO2, TOLLIP, TOR1B, TRPM3, TULP4, U2AF2, UCHL5, UGT2B15, WBP11, ZMYM1, ZNF394

Column: EMS127617-supplement-supplementary_table_1.xlsx-64_cell_types_signatures_txt-Unnamed_137
Caption: T-cells, and T-cell subpopulations with intermediate functional states as well as T regulatory Cells (**supplementary table 1**)
Genes (40): ACSM5, ANKRD28, BCL11A, CHST12, COPS7A, COQ2, CPAP, GABARAPL2, GORASP2, GPR132, LPIN2, MED18, METTL8, MOCOS, MOGAT2, MUS81, NETO2, PIAS4, PLXDC1, QPRT, RBM41, RBPJL, RPF1, RRP1B, RWDD1, SASH3, SLC17A3, SLCO1B3, SNX19, SPC25, SPSB3, SRPX2, TBC1D17, TOR1AIP1, TXNL4B, UBD, URGCP, VIL1, VSX1, ZBED5

Column: EMS127617-supplement-supplementary_table_1.xlsx-64_cell_types_signatures_txt-Unnamed_138
Caption: T-cells, and T-cell subpopulations with intermediate functional states as well as T regulatory Cells (**supplementary table 1**)
Genes (39): ADAMTS12, AMOTL2, CCDC40, CENPN, CIAO2B, CLCA4, CNKSR2, COMMD4, COMMD8, CREBZF, DEFB126, EFEMP2, HAMP, IL19, IQGAP2, LMBR1L, LTB4R2, MCF2L, MRPS27, MYCT1, NEUROG2, NPC1L1, NR1I3, OLFML2B, PLVAP, PODNL1, RHOT1, SLC13A4, SLC35H1, SLC38A10, SLC38A4, SLCO1B1, THOC7, TM6SF1, VENTX, VTN, WASHC3, WIPI1, ZBTB32

Column: EMS127617-supplement-supplementary_table_1.xlsx-64_cell_types_signatures_txt-Unnamed_139
Caption: T-cells, and T-cell subpopulations with intermediate functional states as well as T regulatory Cells (**supplementary table 1**)
Genes (39): ACOX2, ADAMTS12, ADI1, ADM2, ANXA10, ARMC1, ARPC5L, ASB6, CCDC198, CD209, CPA4, CRTAC1, DCTN4, DCTN5, ERGIC3, FSTL4, FXYD7, GPKOW, GREM1, HDHD5, HIVEP3, IFT25, INPP5E, ISCA1, KIFAP3, MYL7, NEDD4L, NEUROD6, NPLOC4, NR1H4, OBSCN, OSGIN1, RNF11, SLC17A3, SMC5, THAP4, TMEM140, UBAP2, ZMAT5

Column: EMS127617-supplement-supplementary_table_1.xlsx-64_cell_types_signatures_txt-Unnamed_140
Caption: T-cells, and T-cell subpopulations with intermediate functional states as well as T regulatory Cells (**supplementary table 1**)
Genes (38): A1CF, AMZ2, ANKFY1, BHMT2, CEP55, CISD1, COPZ2, CPNE7, CRB1, DYNLRB1, EMCN, G6PC3, HSPB7, IFT52, IL20RA, IQGAP2, KLHL11, KLHL12, KLHL7, KMO, MCOLN3, METAP1, MYOZ3, NKIRAS2, PRDM8, REEP1, RLIG1, SLC17A4, SLC25A32, SLC47A1, SV2C, TDRD7, TRAPPC14, UBE2D4, WDR11, ZCCHC4, ZNF335, ZNF394

Column: EMS127617-supplement-supplementary_table_1.xlsx-64_cell_types_signatures_txt-Unnamed_141
Caption: T-cells, and T-cell subpopulations with intermediate functional states as well as T regulatory Cells (**supplementary table 1**)
Genes (37): ADAMTS12, ANXA10, ASXL2, AZIN1, CHMP4A, CMPK1, COMMD9, DAAM2, DDX60, DHX32, ERGIC3, FAIM2, FBRS, HIPK2, INPP5K, KRI1, METTL3, MLXIPL, MYL12B, MYRIP, NGRN, NSFL1C, PGCKA1, PLA2G4C, RASL11B, RETREG1, RHOT2, RPL13A, SLC22A17, SLC25A13, SPC25, SPO11, TM2D1, TUBG2, TULP4, WDR11, ZNF548

Column: EMS127617-supplement-supplementary_table_1.xlsx-64_cell_types_signatures_txt-Unnamed_142
Caption: T-cells, and T-cell subpopulations with intermediate functional states as well as T regulatory Cells (**supplementary table 1**)
Genes (37): ACTR10, AIPL1, CD2AP, DACT1, DOCK10, GDAP1L1, GPR171, HSD17B6, IKZF4, IL17B, INPP5E, KANK3, KHDRBS2, LRRC15, LRRN3, MAGT1, MBTPS2, MYT1L, NUDT9, PCOLCE2, PLXDC1, PVRIG, QPRT, RETN, RIN2, RNF25, SEC23A, SERPINA10, SLC30A10, SOX18, SPATA7, SPSB3, STRN4, TRHDE, UEVLD, YIPF1, ZFYVE26

Column: EMS127617-supplement-supplementary_table_1.xlsx-64_cell_types_signatures_txt-Unnamed_143
Caption: T-cells, and T-cell subpopulations with intermediate functional states as well as T regulatory Cells (**supplementary table 1**)
Genes (36): ADO, ANKFY1, ARHGAP26, BHMT2, BIN3, CAMKV, CENPN, CHD8, CIAPIN1, DENND1A, EFEMP2, EID1, FYCO1, GNMT, HJURP, IL17RB, KLF15, LRRC49, MMP25, NUP54, NXF3, PILRA, PRRC1, PYHIN1, RIGI, ROBO4, SHISA6, SKAP1, SLC24A2, TBC1D13, TBX21, TMED9, TRPV2, TUT1, UBD, UPB1

Column: EMS127617-supplement-supplementary_table_1.xlsx-64_cell_types_signatures_txt-Unnamed_144
Caption: T-cells, and T-cell subpopulations with intermediate functional states as well as T regulatory Cells (**supplementary table 1**)
Genes (35): ACD, AHCTF1, ANGPTL3, ASCC1, ATXN10, CA14, CLEC4A, CNIH4, CREBZF, CYSLTR2, DEF8, ERGIC3, FN3K, FSTL4, GCC1, GPN2, GPR173, HAO1, MRPS15, MYRIP, NCR3, NDUFB11, NKAIN1, OGDHL, PCDHGB5, PCTP, SCARA3, SENP5, SLC38A10, SLCO1B1, SUSD4, TDP1, VNN1, ZMAT5, ZNF580

Column: EMS127617-supplement-supplementary_table_1.xlsx-64_cell_types_signatures_txt-Unnamed_145
Caption: T-cells, and T-cell subpopulations with intermediate functional states as well as T regulatory Cells (**supplementary table 1**)
Genes (36): ACSM5, ANKRD34C, BEX1, BTBD8, CCDC85C, CLEC4E, CORO7, CPA4, CYP4F12, DBR1, DPEP2, EPCIP, GMPPA, GPN2, GTF2H5, IL26, KRI1, LRRC15, METTL9, MMS19, MXRA8, MYOZ2, NAT8, OBI1, ODR4, PCDHGA1, PCOLCE2, PVRIG, RASIP1, RC3H2, RPL36, SEMA6A, SLC26A1, SLC7A11, TMEM176B, ZNF335

Column: EMS127617-supplement-supplementary_table_1.xlsx-64_cell_types_signatures_txt-Unnamed_146
Caption: T-cells, and T-cell subpopulations with intermediate functional states as well as T regulatory Cells (**supplementary table 1**)
Genes (32): A1CF, ACSL6, AGMAT, AHCTF1, ARL8B, AVPI1, CABP5, CENPN, CHCHD3, CYSLTR2, DEF8, DHX29, FBXO22, FBXO31, GMIP, GNMT, MS4A6A, NOL12, PID1, PRKD3, PRMT8, PRRC1, RNF25, SEC61A1, SHC3, SLC22A7, SYTL2, TLR7, TM4SF5, ZDHHC4, ZMAT4, ZNF668

Column: EMS127617-supplement-supplementary_table_1.xlsx-64_cell_types_signatures_txt-Unnamed_147
Caption: T-cells, and T-cell subpopulations with intermediate functional states as well as T regulatory Cells (**supplementary table 1**)
Genes (33): AMZ2, ANGPTL3, ATP8B4, C19orf73, DIPK2B, DNAJC12, FAM120C, FXYD6, GSDMD, IFIT5, INTS11, INVS, KCMF1, KLHL7, MIA2, MTMR14, PAPOLG, PAPSS2, PNMA8A, POMT2, RTP4, SENP5, SERPINA10, SEZ6L, SLC27A5, SLC38A4, TMED9, VASH2, VN1R1, WDR13, ZDHHC3, ZNF654, ZZZ3

Column: EMS127617-supplement-supplementary_table_1.xlsx-64_cell_types_signatures_txt-Unnamed_148
Caption: T-cells, and T-cell subpopulations with intermediate functional states as well as T regulatory Cells (**supplementary table 1**)
Genes (32): ANKS1B, ANO2, ASPN, ATG3, CCDC198, FAM174C, FZR1, HAO2, IFIH1, KRI1, KRTAP1-3, NRBF2, PPA2, QPCT, RBMXL2, RGN, RHOF, SEC14L4, SLC27A2, SLC4A5, SLCO1B3, SMPX, SPC25, TBC1D22B, TIPRL, TLR8, TUT1, UFSP2, VANGL1, ZDHHC4, ZNF669, ZNF696

Column: EMS127617-supplement-supplementary_table_1.xlsx-64_cell_types_signatures_txt-Unnamed_149
Caption: T-cells, and T-cell subpopulations with intermediate functional states as well as T regulatory Cells (**supplementary table 1**)
Genes (31): ADAMDEC1, AHNAK, ARPC5L, CADM3, COL5A3, FBXL12, GPRC5D, GTF2H5, HCFC1R1, IKZF4, LRTM1, MFN1, MRPL9, MUS81, NR1I3, OLFML3, PCDH11Y, PGAP1, PIPOX, PLXDC1, RAB17, SERP1, SHQ1, SLC24A2, SLC39A6, SLC47A1, SLC7A9, TMBIM4, TMEM176B, UCHL5, ZWILCH

Column: EMS127617-supplement-supplementary_table_1.xlsx-64_cell_types_signatures_txt-Unnamed_150
Caption: T-cells, and T-cell subpopulations with intermediate functional states as well as T regulatory Cells (**supplementary table 1**)
Genes (31): BMP10, CCDC198, CIAO2B, DALRD3, GNPTAB, HAO1, IMP4, INTS15, MMADHC, MMP25, MTDH, NGLY1, NR1H4, P2RY13, PGCKA1, PRODH2, PRX, RCN3, SAMHD1, SCYL2, SEPHS2, SLC12A5, SLC38A7, SNX10, SPATS2, SULT4A1, TMED7, TMEM39B, TSEN34, WDR82, ZNF606

Column: EMS127617-supplement-supplementary_table_1.xlsx-64_cell_types_signatures_txt-Unnamed_151
Caption: T-cells, and T-cell subpopulations with intermediate functional states as well as T regulatory Cells (**supplementary table 1**)
Genes (31): A1CF, ACSM5, ACTR8, ADI1, CELA2B, CHFR, DDA1, DNASE2B, DNM3, EXD2, FKBP10, GAPDHS, GLT8D1, HSPB6, IFT25, KLHL1, LRRC20, MBOAT7, MRPS15, PCTP, PNMA3, PRPF19, PVRIG, SLC17A2, SLC30A10, SLC35D1, TMPRSS5, TRAF3IP3, TREM1, UFSP2, ZNF614

Column: EMS127617-supplement-supplementary_table_1.xlsx-64_cell_types_signatures_txt-Unnamed_152
Caption: T-cells, and T-cell subpopulations with intermediate functional states as well as T regulatory Cells (**supplementary table 1**)
Genes (31): ABCA8, ACD, ALX4, ARHGAP24, C1orf35, CARS2, CHST12, CLSTN2, DCTPP1, EXOC1, FOXD3, GALNT8, HAAO, IL17RB, KCNK13, KIRREL1, MRPS18B, NDRG4, NGRN, NPFFR1, PCDHA5, PDZRN4, PIPOX, PPP4R2, QRSL1, RIN2, SFXN1, SLC38A1, SLC38A4, WBP11, ZNF430

Column: EMS127617-supplement-supplementary_table_1.xlsx-64_cell_types_signatures_txt-Unnamed_153
Caption: T-cells, and T-cell subpopulations with intermediate functional states as well as T regulatory Cells (**supplementary table 1**)
Genes (31): BHMT2, BLTP1, C5orf15, CALY, CD244, CDH19, CLUL1, CMPK1, DOK3, FYCO1, GPRC5C, HAO1, IMPACT, IRGC, KCNV2, LMBR1L, METTL5, NCR3, NPVF, OGDHL, PVRIG, RBM41, REEP1, RIPOR1, RSAD2, SPATA7, TMEM176A, UBD, XPNPEP3, XYLT1, ZSCAN16

Column: EMS127617-supplement-supplementary_table_1.xlsx-64_cell_types_signatures_txt-Unnamed_154
Caption: T-cells, and T-cell subpopulations with intermediate functional states as well as T regulatory Cells (**supplementary table 1**)
Genes (31): ACSM5, ADIPOR2, APOM, BBLN, CCR2, CSNK1G1, DIPK2B, DPEP3, GCC1, GLT8D1, GNMT, ICOS, LTB4R2, MIOS, NOP10, OLFML3, PANK2, PCDH17, PSORS1C2, RHOT1, RHOT2, RPGRIP1, SEMA4G, SLCO1B1, TAS2R14, TBC1D16, TRIB2, UBAP2, ZNF34, ZNF385D, ZNF668

Column: EMS127617-supplement-supplementary_table_1.xlsx-64_cell_types_signatures_txt-Unnamed_155
Caption: T-cells, and T-cell subpopulations with intermediate functional states as well as T regulatory Cells (**supplementary table 1**)
Genes (30): ANGEL2, ANGPTL3, ARMC7, ASB9, ATP8B4, CAMK1G, CEP76, CISD1, CORO7, CYP4F12, FBXO11, GBA3, GEMIN7, GLT8D2, GOLIM4, GPR135, HIF1AN, MIER2, NPLOC4, OSTM1, PDE11A, R3HCC1, SASH3, SDR39U1, SLC17A3, SLC38A4, STMN4, TMEM165, TRA2A, UGGT1

Column: EMS127617-supplement-supplementary_table_1.xlsx-64_cell_types_signatures_txt-Unnamed_156
Caption: T-cells, and T-cell subpopulations with intermediate functional states as well as T regulatory Cells (**supplementary table 1**)
Genes (30): ABCG5, AGMAT, ASPM, DENND1A, GPR63, GSDMD, IQGAP2, KCNMB4, KLHL9, METTL3, MMRN2, MRPS7, PDIA2, PRUNE2, RC3H2, RCN3, SLC12A8, SLC25A32, SLC41A3, SLC43A3, SLCO1B3, SPG11, SPSB3, SRPRB, TMEM176A, UBIAD1, WDR11, ZMYM1, ZNF446, ZNF484

Column: EMS127617-supplement-supplementary_table_1.xlsx-64_cell_types_signatures_txt-Unnamed_157
Caption: T-cells, and T-cell subpopulations with intermediate functional states as well as T regulatory Cells (**supplementary table 1**)
Genes (30): ALDH8A1, ALPK3, ATF7IP2, ATP6V0A4, COMMD8, CREB3L1, CYP3A43, FAM124B, FERMT2, GPR107, GPR132, INPP5E, MUS81, MYL7, MYO15A, NACA2, NPC1L1, NSFL1C, PCLO, PEX26, PHACTR1, SLC30A10, STMN4, SYNPO2L, THAP10, USP48, VANGL1, WDR41, YIPF4, ZNF276

Column: EMS127617-supplement-supplementary_table_1.xlsx-64_cell_types_signatures_txt-Unnamed_158
Caption: T-cells, and T-cell subpopulations with intermediate functional states as well as T regulatory Cells (**supplementary table 1**)
Genes (28): A1CF, AGGF1, APOM, ARPC5L, CDON, CHRDL1, CIAPIN1, DHX57, EDC3, HAMP, HOPX, IARS2, IFT46, KLHL26, LRRC19, MAGEF1, MIA2, NDUFAF4, OSBPL7, PANK2, RETN, SLC7A9, SYT13, TFDP3, TRPM8, UBQLN2, WDR82, ZNF749

Column: EMS127617-supplement-supplementary_table_1.xlsx-64_cell_types_signatures_txt-Unnamed_159
Caption: T-cells, and T-cell subpopulations with intermediate functional states as well as T regulatory Cells (**supplementary table 1**)
Genes (27): ACBD3, ANXA10, BMERB1, CEP55, DENND1A, ENOPH1, EXOC1, GALNT14, GLOD4, LYPD1, MIIP, MLXIPL, MRFAP1L1, MTDH, MYCT1, OLAH, PI15, PLSCR4, RUFY1, SCG3, SEC14L4, SLC38A1, SLC38A10, SPTBN5, TRIM9, UGT2A3, ZNF471

Column: EMS127617-supplement-supplementary_table_1.xlsx-64_cell_types_signatures_txt-Unnamed_160
Caption: T-cells, and T-cell subpopulations with intermediate functional states as well as T regulatory Cells (**supplementary table 1**)
Genes (26): ACTR8, AGMAT, ASXL2, ATF5, CCDC90B, DDX25, DNAJC22, DNAJC24, FCF1, GBA3, GFOD2, KLC2, LAP3, LIN28A, MS4A4A, NSUN3, PCTP, PIKFYVE, SERPINA10, SPATA7, SPSB3, SRPRB, TCEAL2, ULBP1, ZCCHC24, ZNF682

Column: EMS127617-supplement-supplementary_table_1.xlsx-64_cell_types_signatures_txt-Unnamed_161
Caption: T-cells, and T-cell subpopulations with intermediate functional states as well as T regulatory Cells (**supplementary table 1**)
Genes (26): ABCG5, ACTR10, AMOTL2, BICC1, C1orf216, COPS4, CUX2, DCXR, DPEP2, EDA2R, FN3K, GLT8D1, HIPK1, INHBE, MMP25, NME7, SFXN1, SHISA6, SLC45A2, SPATS2, TUBB1, UEVLD, URM1, ZBBX, ZNF276, ZNF428

Column: EMS127617-supplement-supplementary_table_1.xlsx-64_cell_types_signatures_txt-Unnamed_162
Caption: T-cells, and T-cell subpopulations with intermediate functional states as well as T regulatory Cells (**supplementary table 1**)
Genes (25): ALDH8A1, CCDC90B, DNAH7, EMID1, FRMD8, HJURP, HKDC1, IRGC, JMJD1C, LEF1, MOSPD3, MS4A6A, NCR3, PWWP2A, PYHIN1, QPRT, RERGL, RSL24D1, RUNDC3B, SLCO1C1, SPOCK3, TRAPPC9, UBE2Z, UPB1, YIPF2

Column: EMS127617-supplement-supplementary_table_1.xlsx-64_cell_types_signatures_txt-Unnamed_163
Caption: T-cells, and T-cell subpopulations with intermediate functional states as well as T regulatory Cells (**supplementary table 1**)
Genes (24): ASB8, BHMT2, CDC40, FCRL2, GPR85, HAO1, HERC5, IFT46, IL26, L2HGDH, LILRA5, MRPL17, MTG1, MTMR14, NCR3, OSBPL7, PAQR3, RAB11FIP1, SPPL2B, ST8SIA3, TIPRL, TNIP2, TRPM8, WDR13

Column: EMS127617-supplement-supplementary_table_1.xlsx-64_cell_types_signatures_txt-Unnamed_164
Caption: T-cells, and T-cell subpopulations with intermediate functional states as well as T regulatory Cells (**supplementary table 1**)
Genes (23): ACSM5, ATG3, CCR2, CENPN, COL18A1, DDX4, EIF3L, ELOVL1, FTSJ3, MRFAP1L1, MYRIP, OGFOD2, OPA3, OTUD7B, PIGP, PKNOX2, PLA1A, PRX, PTCRA, STIMATE, TSGA10, UGT2A3, ZNF675

Column: EMS127617-supplement-supplementary_table_1.xlsx-64_cell_types_signatures_txt-Unnamed_165
Caption: T-cells, and T-cell subpopulations with intermediate functional states as well as T regulatory Cells (**supplementary table 1**)
Genes (22): ACBD3, AGMAT, AHNAK, CCR2, DNAJC24, EDA2R, GPRC5B, LBH, LMAN1L, LRRC3, MAGEL2, PBK, PCOLCE2, PID1, RWDD1, SAMD14, SPATS2, TET3, TMX1, TRPV2, USP12, ZNF471

Column: EMS127617-supplement-supplementary_table_1.xlsx-64_cell_types_signatures_txt-Unnamed_166
Caption: T-cells, and T-cell subpopulations with intermediate functional states as well as T regulatory Cells (**supplementary table 1**)
Genes (20): ALG9, C21orf91, CCDC90B, CRISPLD2, DNAJC28, EFHD1, GNG13, GNMT, KCTD13, KLHL7, MRPL40, NRIP2, RIC8A, RIPOR1, SLC38A4, SLCO5A1, TRMT112, TSEN34, ZDHHC24, ZNF428

Column: EMS127617-supplement-supplementary_table_1.xlsx-64_cell_types_signatures_txt-Unnamed_167
Caption: T-cells, and T-cell subpopulations with intermediate functional states as well as T regulatory Cells (**supplementary table 1**)
Genes (20): ACSM5, ANGPTL3, BCL11A, CMPK1, COG7, CREB3L1, CSPP1, GUF1, INHBE, KANK3, MBOAT7, MUL1, NETO2, PLEKHA5, PYHIN1, SLC47A1, SPATS2, SPC25, ZFAND3, ZNF493

Column: EMS127617-supplement-supplementary_table_1.xlsx-64_cell_types_signatures_txt-Unnamed_168
Caption: T-cells, and T-cell subpopulations with intermediate functional states as well as T regulatory Cells (**supplementary table 1**)
Genes (17): CARS2, CDHR1, DIPK2B, ETAA1, HIVEP3, MED25, PDPR, PGCKA1, PKNOX2, RUNDC3B, SLCO1B3, SPATA6, TIMM50, TM6SF1, UBA5, ZFTA, ZNF549

Column: EMS127617-supplement-supplementary_table_1.xlsx-64_cell_types_signatures_txt-Unnamed_169
Caption: T-cells, and T-cell subpopulations with intermediate functional states as well as T regulatory Cells (**supplementary table 1**)
Genes (16): ATP6V0E2, DOK3, EGLN1, FXYD7, GATAD2A, GEMIN7, GIMAP6, HJURP, IKZF4, NEUROG2, SLC25A28, SLC35C1, TBC1D16, TMEM176B, XPNPEP3, YIPF2

Column: EMS127617-supplement-supplementary_table_1.xlsx-64_cell_types_signatures_txt-Unnamed_170
Caption: T-cells, and T-cell subpopulations with intermediate functional states as well as T regulatory Cells (**supplementary table 1**)
Genes (16): ACBD3, ADPGK, CADM4, CCNP, CUEDC2, DNAH3, GSDMD, IL20RA, MMP25, MRPL20, NUCKS1, PANK2, SLC30A10, SNX10, XAF1, ZNF428

Column: EMS127617-supplement-supplementary_table_1.xlsx-64_cell_types_signatures_txt-Unnamed_171
Caption: T-cells, and T-cell subpopulations with intermediate functional states as well as T regulatory Cells (**supplementary table 1**)
Genes (15): A1CF, ACD, BNC2, DDA1, FBXO11, FHIP2B, IL17RB, IL26, MAGT1, MMRN2, MPIG6B, RAB40A, RETREG1, SMU1, TTC23

Column: EMS127617-supplement-supplementary_table_1.xlsx-64_cell_types_signatures_txt-Unnamed_172
Caption: T-cells, and T-cell subpopulations with intermediate functional states as well as T regulatory Cells (**supplementary table 1**)
Genes (14): CEACAM21, DCLRE1B, DOT1L, FAM124B, FAM76A, IMP3, LRRN3, PVRIG, RAB20, SAMD9, SERPINA10, SPG11, TEX12, TSEN34

Column: EMS127617-supplement-supplementary_table_1.xlsx-64_cell_types_signatures_txt-Unnamed_173
Caption: T-cells, and T-cell subpopulations with intermediate functional states as well as T regulatory Cells (**supplementary table 1**)
Genes (15): ATXN7L1, C11orf16, EDC3, FTO, HSD17B11, LILRA5, LIN7C, LRRC49, MRPS11, MTDH, OGDHL, RPP25, TASL, ZFTA, ZNF668

Column: EMS127617-supplement-supplementary_table_1.xlsx-64_cell_types_signatures_txt-Unnamed_174
Caption: T-cells, and T-cell subpopulations with intermediate functional states as well as T regulatory Cells (**supplementary table 1**)
Genes (14): ANKRD34C, ATP8B4, CDV3, CYP4F11, DHX57, HAO2, HERC6, MEPE, MYCT1, SLC38A10, SUSD4, TMEM41B, TSLIG2, YIPF2

Column: EMS127617-supplement-supplementary_table_1.xlsx-64_cell_types_signatures_txt-Unnamed_175
Caption: T-cells, and T-cell subpopulations with intermediate functional states as well as T regulatory Cells (**supplementary table 1**)
Genes (13): CDKN2AIP, CISD1, FTO, GREM2, MOCOS, PIPOX, SIX5, SLC17A6, SLC25A32, SLC38A10, SPAG16, URM1, ZNF426

Column: EMS127617-supplement-supplementary_table_1.xlsx-64_cell_types_signatures_txt-Unnamed_176
Caption: T-cells, and T-cell subpopulations with intermediate functional states as well as T regulatory Cells (**supplementary table 1**)
Genes (13): ALDH8A1, AMBRA1, BEX1, CASS4, FRMD8, HAO1, PALB2, PODNL1, R3HCC1, SPAG16, UBXN2B, VANGL1, WIPI1

Column: EMS127617-supplement-supplementary_table_1.xlsx-64_cell_types_signatures_txt-Unnamed_177
Caption: T-cells, and T-cell subpopulations with intermediate functional states as well as T regulatory Cells (**supplementary table 1**)
Genes (12): CD177, CYP4F12, FTSJ3, HDAC11, HIPK1, MIA3, OSGEP, PRMT8, RETREG1, SLC61A1, TBC1D17, TMEM140
